Gene lists read by software from the paper's tables and supplementary files (Rummagene). Names were converted to human gene symbols, whatever the organism studied; row order is not kept.

Genes (10): FOLR2, FLT1, CILP, SCG2, KCNE4, RGS16, CRYAB, MID2, GJA1, GADD45B
Column: 13578_2025_1405_MOESM1_ESM.xlsx-S4-Supplementary_Table_4_Risk_genes_and_corresponding_risk_coefficients

Genes (1022): PGM2, MOGAT2, KCNE4, SORCS2, MUC16, SMARCA2, CLCA1, SEMA3E, CAPN2, MACROH2A1, VGF, PAX5, VAMP7, KIF15, IL1A, SPOCK3, CXCL1, HECTD3, SCLY, CRYAB, NHP2, VAV2, ATG5, TDRD5, CD22, FBXO16, CMPK2, MMP12, CDKN2A, IL7, P4HA1, CS, RAB5C, LRRFIP2, ACTR3B, SERPINA1, CTSW, FLT3, TM4SF4, ASRGL1, HSPB8, GPC2, UST, CASP6, GAP43, THBS1, UNC5C, PABPC1L, UCN, TNS1, GDI1, ORM1, PLA2G4D, EEF1A2, CLU, JDP2, PLXNB3, SIX4, RNF208, OSBPL3, WNT11, TNFAIP8, DNAJB9, PTH1R, ERI1, SPAG4, GSTM2, PTGR2, AGMAT, ETS2, SIGLEC7, RUVBL1, NEK9, WNT5A, SATB2, HSP90B1, EMP2, BCL10, EPHA6, NCOA5, ZBTB44, LARS2, TIGIT, MTDH, OGDHL, LPCAT1, EME1, ITGB1, MAPKAPK3, RBM3, SNAI1, HDLBP, IL15, RIOK2, F3, SFTA2, SH3BP2, CTSG, NOG, ADIPOQ, SPG7, SLFN11, NFE2L3, PHF20L1, CD109, SPOCK1, EIF4A2, ACTG1, S100P, ACACB, PPEF1, GPATCH1, ING5, GPC1, NPR3, ISY1, HK1, LAMA2, GPR15LG, PEX3, CPT1C, SEMA5B, CHEK1, HMGN2, NPR2, CPT2, INHBA, HSPB1, GPD1L, WDR45, G6PD, CXCL12, CCL19, SEL1L3, NR3C2, TRIM45, GABRR2, POLE, RAF1, GPR15, ZBTB7C, BCAT1, GCNT2, MSLN, NSUN5, AOC2, CASP3, BNIP3L, OXTR, PPP1R15A, SEMA4B, PRR14L, CT45A1, GPR162, CR2, CCL20, HAX1, FRMD6, CXCL8, S100A2, NUP50, ADCY5, ITGA7, CCNG1, COL6A5, CD244, ADAD2, NQO1, SLC38A9, ESM1, PSPC1, TAGLN, POSTN, CXCL5, COLEC12, ARL4C, GIPC2, MCM4, SHOC2, HAMP, FKBP10, IGFBP2, LRRC8A, IL33, PFN2, PAFAH1B3, CHDH, SPIB, ASB2, TGFB1, NCOA7, TAMM41, LUZP4, ILK, MAT1A, ELL3, PCSK1, VAMP2, GTF2A2, CALB2, TNFAIP3, ZMYND19, ART5, DACT3, NTMT1, SACK1F, BGN, NDUFB6, PDE6B, SCTR, MBTD1, DCX, KLC3, IZUMO2, ALOX15B, R3HDML, NUP62, HOXC6, DCBLD2, AQP7, SEMA3A, PTRH1, CD44, CDC42SE2, TDRD7, CLEC16A, G0S2, RETNLB, CDC25A, PSAT1, DUSP21, PDE4B, TM4SF1, RGCC, TNFRSF19, SFRP4, AP2M1, ABCA1, COL1A2, CDK5RAP2, LPGAT1, MUC12, CDC20, FGFR4, PAOX, PDCD6IP, KYAT1, KDM1A, S100A10, IL27, ENTR1, MECP2, CYP2S1, GAS6, PRICKLE1, ACOX1, ALKBH5, INHBB, CD48, LMTK1, CUBN, SLC10A2, CYB5R3, LYN, HERPUD1, GSPT1, TOPBP1, CACNA2D2, MED10, ENO3, ZNF248, ECM1, RGS4, DPP7, CBLN2, SLC6A1, PTRH2, CYP24A1, THBS2, IGF2BP3, DHFR, LEF1, UBTD1, RAET1E, PCDHA12, IL23A, CCL18, TNFRSF9, HS2ST1, RPL3L, CCL2, GABRA4, TMEM126A, BCCIP, UBAP2, FASN, POLG, PLAU, CD200R1, PTP4A2, TAP1, ARPC1B, LPIN1, CEBPG, ADNP2, UBP1, HIGD1A, ITGA3, LRTM1, CD55, F2RL1, SOX17, NOPCHAP1, CLEC11A, TMPRSS2, MPC1, EEIG1, GAST, ALOX15, DUSP18, MPHOSPH6, RAB3B, DAPK1, WNT10B, DPP4, MIPEP, ATG4B, RPS25, LAYN, VIM, TSPAN11, NOTCH2, YTHDC2, SIRT1, XDH, COMP, H2BC11, EIF3D, CD19, MMP1, PLOD3, DENND6B, KRAS, GSTM5, MC1R, GZMB, GSR, TROAP, MLH1, TENT5C, NOX4, DTNA, CERS6, CCDC80, PIGR, CLPSL1, LECT2, PSME1, HDC, TMEM59L, LTB4R, RAB15, FAM221A, FSCN1, PRRX1, UBE2H, CCL5, AURKB, PMCH, CXCL9, RNASET2, IRF1, MAL, RNASE7, PAEP, HMGCS2, GRHL2, DST, YWHAB, CCNF, APOBEC3C, MRPS18C, ULK1, SFPQ, NAP1L2, ZC3HAV1L, AGRN, S100A3, CAMK2B, C2CD4A, HCRTR1, CD24, SMIM31, MYC, PDE1B, SIAH2, LGR5, IKBKG, MID2, ACSL5, TSC22D3, SLC9A7, FKBP1B, NFATC1, AOC1, CSGALNACT2, PHGDH, ADAMTS18, SLC1A5, PMM2, NTF4, NOVA1, SDCBP, S100A4, NR1H2, SLC30A3, TONSL, IMPA2, SLC2A8, ISG20, TNFRSF10C, PTGDR2, SH3D19, SLC18A2, CCR9, FAM193A, NUDT10, KCNQ3, SPP1, EGFR, ACAA2, ZFPM2, SNRNP25, GFRA4, PLCE1, KCNQ2, CIMIP2A, TNF, ULBP2, HES4, PEA15, MSH6, LRP2, PHAX, SLC39A8, WWC3, GRM1, YAP1, INSL4, SCG2, PSMD3, TNFRSF13C, ZNF552, POLR1D, PPP2CB, PHF21A, METTL9, DNAJB2, DDIT3, TG, XCR1, CCNB3, ICOS, RRP1B, LCN1, PNPO, CAPN10, ZFP57, NOS2, FLT1, CXCL13, CYP2D6, GPX3, SAP18, SLC4A4, CAV1, FGF2, SEZ6L2, DCUN1D5, ZNF385A, MRPL35, PHF2, TIMP1, ALOX12, EPHB3, VTN, COL3A1, DKK1, LDB3, NAT2, STC1, CD2, FAM194C, ZBTB34, CCL22, LEMD1, COL1A1, GPRC5B, ZBTB24, HES6, SLF1, C6orf15, NODAL, S100A14, CDK1, NT5E, PUS7, TNFRSF4, TPM1, IFITM10, PTGDS, PCSK5, ABCD4, CD177, ARHGAP29, ASAH1, LRFN4, MVD, INPP4B, CEBPB, ALOX12B, PTTG1, FCER2, DPYSL3, ELL, BCAR3, APC, CASP1, MTUS1, USP14, CYP1B1, MRPL52, TRAF3, SIRT3, SPHK1, KIF26B, CTNNB1, SYP, DMBT1, YWHAE, SMC1B, FLRT2, ITGAX, DRD4, PLOD2, ATAD2, P3H1, WDR4, DUOX1, ACOT8, NRCAM, SERPINE1, PLAT, DTX3L, LIF, SAV1, ATOH1, VDR, IDO1, UCHL1, TERF2IP, ABHD2, GNPDA1, MAGEA1, STC2, NDRG1, FGF11, KDM2B, LIMK1, TNFRSF14, GLP2R, DUOX2, UBE2I, CXCL3, TKT, ENPEP, PODXL, LTBP1, CXCL10, AVPR1B, IL1R2, PIK3CA, MMP3, RPS6KA1, RIMKLB, DKK3, ENDOU, CAPN13, CD36, SLCO4C1, KCTD9, RHOC, GJB6, TUBA1C, PANX1, CTSL, NEK4, JUNB, ZNF426, FASLG, PTMA, MZT1, CD1B, HLF, NT5C, ENOPH1, PDGFRA, FAM117B, ZNF532, NFS1, TFDP2, PDC, RPS17, LIPG, PTGIS, CD1A, RNF113A, IGFBP3, CAPRIN2, AXIN2, PTPRB, OAS1, QRFP, CALB1, FGF19, TFAP2C, FNBP1, PHF19, ALPP, PLP1, ODC1, NOX1, AURKA, TKTL1, CCL8, USP53, SHC1, ALCAM, PPM1H, FOXD4, MORC2, SRPX, SPRR1B, DOCK2, CLEC17A, UCN3, MCHR2, TP53, MTMR7, CCNB1, MFN2, RPL27A, DCAF4, CD80, CISH, ALKBH3, IFRD2, CXCL11, DNAI4, VSIG4, SLIT2, MDM2, CNOT3, RAB11FIP1, TNNT1, TRIP10, VWC2, NGF, TNFRSF25, UBE2D2, BLMH, SGPP2, HDAC9, CDH6, CDC25C, FUCA1, PROM2, UNC5A, TRIOBP, VEGFA, ALYREF, PNPLA4, DDTL, LAMP3, ADAMTS4, TGFB2, CLCC1, SEPHS1, BMP5, TNFRSF11A, SFRP2, CSNK1A1, ADA, PLCG2, CTSD, HOXC8, CILP2, ITGA5, PPIP5K2, CCNE1, SCGB2A1, EFEMP1, HMMR, SMAD4, POMT1, NRXN1, TERT, NPFF, PHYHIPL, OSBPL9, RPL29, MAFG, INSIG2, PLK1, MMP9, DDIT4, GABBR1, CCL24, GPX2, KDM3A, DENND5B, RPP14, MINPP1, ULK3, LEPROTL1, DAPK2, PKM, LITAF, AGAP2, C8G, MSH2, FABP4, COL9A2, UGT2B7, PRPH, EPHB2, ETV1, ARHGAP4, TRAF1, SLC4A2, OBSL1, TIGD6, GRP, CCL4, CBLN1, SRC, APP, CD86, KICS2, SLC18A1, BEX4, SLC7A11, PANX2, PTGES3, RGL2, IL4I1, EREG, ATG13, AMACR, F2RL2, HCFC1R1, COX17, LCA5, ADGRL4, TDRD6, EPO, ZC3H12C, ENPP2, LRRC59, ATG7, ABCC4, PEX14, WNT3A, SOCS1, FSTL1, CDS1, RORC, TCL1A, SOX13, AP5B1, TMCO6, TBX19, HOXC11, CAV2, TRIM25, TINAG, WDR72, NHLRC3, FLOT1, PGPEP1L, LGALS4, CCL28, FDFT1, GABRA3, GLDN, PAK1, MAPK3, RLN3, LAMP2, ZDHHC21, MAGEE1, DLC1, GDF15, RANGAP1, BCL6, CUL9, NIBAN2, POU4F1, KIF13B, PLIN4, EPHA2, ISCU, AKR1C4, COX4I2, PLAAT3, ITLN1, ACSL1, MPO, PRELID2, SDS, CDKN2B, CPSF3, GJA1, HHLA2, VIP, TTC22, GCDH, LAMP5, GADD45B, LEP, STMN1, TLR3, SLC1A4, SEMA3D, ATG16L2, WASF1, CD40LG, APOC1, FOXM1, SNCB, ITPRIP, RPN2, GPD1, MTIF3, ANGPTL5, LZTS1, SRD5A3, TRIP13, PABPC3, APOBEC3D, UNC5D, IL36R, SPINK4, DACT1, ZNF829, NDN, GAL, MEST, CLK1, S100Z, FBP1, ATP6V1B1, DDX52, MID1, BID, CXCL2, KRT6A, KBTBD8, UGT2A3, SETD1B, IL20RB, LY6E, RBL1, RHNO1, CHAF1B, WDR91, CPXCR1, CX3CL1, CD28, COLEC11, PTPN3, HEYL, NAGK, SLC27A3, AGPAT1, PTGDR, HSPA8, ANKRD16, FLNA, S1PR3, CYP4F3, LAMC2, CD160, TUBB4B, PPARGC1A, IL1B, ERO1A, RPS6KB1, MAPK9, C5AR1, SRXN1, DNASE1L3, SYT4, VEGFD, JUP, NRG1, FGF18, ORAI3, GRSF1, TGFBR2, PFDN6, KLC4, RBM15B, NPDC1, AK2, TUBB2B, PNLDC1, DGKB, GDE1, AMH, NUMBL, KRT85, GPI, CCL3, ERFE, TFR2, WNT16, PGR, ACADL, TMEM98, PTGER2, ADAM8, NPEPL1, GLYATL1, BATF, TNFAIP2, CYP19A1, GNAI3, IDS, UBA1, HSPA1B, CRLF1, RBP1, FN1, CELF4, ACSF2, SFRP1, MMP10, RBCK1, HSPA1A, DNAJB1, BMP4, ALDOB, PROK1, CRP, PRKDC, ATP6V0E2, ACOT11, TPX2, UPK3B, TBC1D14, NLGN1, LRPAP1, PGLYRP2, BRCA1, NLGN3, SPINK1, UTS2, CPA3, TACSTD2, TMEM270, MYH2, CAT, PTEN, PCOLCE2, MAP4K4, EPHA8, ACVR2A, PRRX2, UGT2B17, POLR1F, UVRAG, PTPN14, ACOX2, NVL, CCAR2, MUCL3, ADGRA3, TCF7L1, SESN2, NKAIN4, CCL21, OLFM4, KLK10, SEMA3F, SCD, CDH1, RBM17, ACTA2, RASGRP2, SOWAHA, HMGXB4, SLC2A3, WWTR1, SKAP1, SEC61A1, ORC1, NAF1, MANF, ESPL1, METTL2B, NGFR, GCH1, JAG2, FTCD, SELL, IFI30, SMARCA5, MCMBP, ANGPTL4, BLACAT1, TP63
Column: 13578_2025_1405_MOESM1_ESM.xlsx-S5-Unnamed_1

Paper: PMC12102804
